Paper: PMC3766266 (part 2 of 105)
Gene lists read by software from the paper's tables and supplementary files (Rummagene). Names were converted to human gene symbols, whatever the organism studied; row order is not kept.

Column: 1476-4598-12-70-S2.xlsx-DePreter_24_Up-Gene_ID
Genes (907): A4GALT, AAAS, AAMDC, ABCA8, ABCB6, ABLIM1, ABLIM3, ACAD10, ACAP1, ACKR1, ACP5, ACP6, ACSBG1, ACSM5, ADAM23, ADAMTS1, ADAP1, ADARB1, ADCY3, ADGRB1, ADGRD2, ADIRF, ADISSP, ADM, ADRA2C, AEBP1, AEN, AGAP2, AGPAT2, AHNAK, AHR, AKAP13, AKR1C1, AKR1C2, AKR1C3, ALLC, ALPK1, ALS2CL, AMN, AMPH, ANG, ANGPTL4, ANGPTL7, ANKRD2, ANXA2, ANXA6, AOAH, AOC3, AP1G2, AP3B1, APOA4, APOBEC3G, APOC4, APOD, APOL1, APOL2, AQP6, ARAP1, ARFGAP1, ARG1, ARHGAP15, ARHGEF1, ARHGEF10, ARHGEF15, ARHGEF6, ARID5A, ARID5B, ARMC6, ARMC9, ARPC1B, ARVCF, ASB6, ASGR2, ASIC4, ASPA, ATF3, ATF5, ATG2A, ATG4B, ATOSB, ATP10B, ATP1A2, ATP1B3, ATP5MC1, ATP8B1, ATXN2L, AVPI1, AXL, B3GAT3, B4GALT4, B4GALT7, B9D1, BACE2, BAG3, BBC3, BCAS1, BCL6, BEST1, BIN3, BIRC7, BLVRB, BMP1, BMP7, BORCS6, BPNT2, BRF1, BRWD1, BST2, BTN3A1, C11orf24, C1R, C1S, C2, C2CD2, C2CD2L, C3, C3AR1, CABP1, CACNA1A, CADM3, CADM4, CALCA, CALCB, CALD1, CAPN3, CARD10, CASP9, CAV2, CAVIN1, CAVIN3, CBR1, CBX6, CC2D1A, CCDC106, CCDC71, CCDC9, CCL2, CCN1, CCN2, CCND2, CCND3, CD14, CD151, CD63, CD7, CD70, CD74, CD79A, CD79B, CD83, CD99, CDH15, CDH19, CDK10, CDKN1A, CDKN2B, CEBPB, CEBPD, CEBPE, CELF3, CEND1, CENPO, CFAP410, CFD, CFH, CFHR4, CFI, CFLAR, CH25H, CHL1, CHPF, CHPF2, CHPT1, CHRNA2, CHRNB2, CHST8, CIDEB, CIZ1, CLCC1, CLCN7, CLDN14, CLDN5, CLEC3B, CLPTM1, CLU, CNN1, CNPY4, COL11A2, COL14A1, COL16A1, COL5A3, COL7A1, COL9A3, COPZ2, CORT, CPEB1, CPNE7, CRABP2, CRISPLD2, CRLF1, CRP, CRTC1, CRYAB, CSF1, CSF3, CSPG4, CSRNP3, CTSD, CXCL2, CXCL8, CYP11B2, CYP1B1, CYP27A1, CYP4F12, DAPK3, DCN, DDX31, DDX3Y, DDX54, DEDD, DELE1, DENND2B, DHRS12, DHRS3, DHX32, DHX34, DKKL1, DLG4, DMPK, DNAJB1, DNAJC1, DNAJC4, DNM1, DOHH, DOK1, DOK2, DOK5, DTX3, DUSP2, DUSP3, DUSP5, DYNC2I1, DYRK1B, E2F1, ECHDC2, EDNRB, EFNB1, EGFL7, EGFR, EIF1AY, ELAVL3, ELK1, EMD, EMILIN1, EML2, EML3, EMP1, EMP2, EMP3, ENDOD1, EPB41L2, EPHB4, EPHX1, EPN1, EPS8L1, ERBB3, ERN2, ESRP2, ESRRA, ETV4, EVX1, F11, F2, FADS3, FAM114A1, FAM174C, FAM3A, FBLN2, FBRS, FBXW12, FCGRT, FERMT2, FGF18, FGFR1, FGFR2, FGL2, FILIP1L, FKBP2, FKBP8, FLNA, FLNB, FLRT2, FMNL1, FMO2, FMOD, FOLR2, FOSB, FOSL2, FOXC1, FOXJ1, FOXO1, FOXO4, FOXP3, FRMD4A, FST, FSTL3, FURIN, FUT5, FUT7, FUZ, FXR2, FXYD1, FXYD2, FZR1, GAA, GABARAPL1, GABRB1, GADD45B, GALT, GANAB, GAS2L1, GAS7, GBP1, GBP2, GDF15, GGT5, GIPC1, GIT1, GK, GLI3, GLP1R, GNAI2, GNAO1, GNB3, GNG12, GNL1, GOLGA2, GOLGA8A, GOLIM4, GP1BB, GPC1, GPC3, GPM6B, GPR162, GPR17, GPR183, GPR25, GPR27, GPX3, GRB14, GRIK5, GRIN1, GRIP2, GRWD1, GSDMD, GSK3A, GSK3B, GSTT1, GTF2H3, H6PD, HABP4, HAMP, HAUS5, HCFC1R1, HCN2, HDAC7, HEPH, HHAT, HIPK2, HLA-DMA, HLA-DPA1, HLA-DRA, HLA-DRB1, HNF1A, HNRNPUL2, HOXB3, HOXC8, HOXD9, HPGD, HR, HRH3, HS1BP3, HSD17B14, HSF4, HSPA6, HSPG2, IBSP, ICOSLG, IDI1, IER3, IFI27, IFI30, IFITM2, IFITM3, IGF1, IGFALS, IGFBP4, IGFBP5, IGFBP6, IGSF1, IGSF9B, IKBKG, IL13RA1, IL1R1, IL1RN, INF2, INHBA, INHBB, INSIG1, IPPK, IQCC, ISG15, ITGA6, ITGA7, ITGB4, ITGB7, ITGB8, ITIH5, ITPR3, ITSN1, KANK2, KANK3, KCNA6, KCNF1, KCNK1, KCNQ1, KCNS1, KCTD17, KDM5D, KIF1A, KIF1C, KIFC3, KLF2, KLF4, KLF5, KLF6, KLF9, KLHL3, KLK1, KNOP1, KPLCE, KRI1, KRT8, KYNU, LAMA2, LAMB2, LDB1, LDB3, LEPROT, LGALS1, LGALS3, LGI1, LHB, LHFPL2, LILRA4, LILRB3, LIME1, LIMS2, LMNA, LMTK1, LPCAT4, LPIN2, LPL, LRCH4, LRP3, LRPAP1, LTA, LTB4R, LTB4R2, LTBP4, MAFF, MAL, MAMLD1, MAP1A, MAP2, MAP2K3, MAP4, MAP6D1, MAPK8IP2, MAPKAPK2, MAPRE3, MAT1A, MATK, MBP, MCF2, MDFI, MEF2D, METRN, MEX3D, MFGE8, MGLL, MIA, MICALL2, MIER2, MINK1, MLXIPL, MMP14, MMP19, MMP25, MOCS1, MORN1, MOSPD3, MPZ, MRC2, MRPL28, MRPS34, MSI1, MT1E, MT1F, MT1H, MT1HL1, MT1X, MT2A, MT3, MUC1, MUC5AC, MUC8, MVD, MX1, MX2, MXRA8, MYBPC3, MYL10, MYL9, MYO6, MYOF, MYOT, MYRF, NAB2, NAGLU, NBL1, NBN, NCAPH2, NCOR2, NDRG2, NDST1, NECTIN2, NEFH, NEFL, NFATC4, NFIC, NFKBIA, NHLH2, NIBAN1, NLGN3, NNMT, NOD1, NOL6, NOTCH1, NPEPL1, NPFFR1, NPR1, NPR2, NPTX1, NQO1, NR0B1, NR4A1, NR4A2, NR4A3, NRIP2, NRN1, NRXN1, NRXN3, NT5C, OGDHL, OGFR, OLFML3, OSBPL1A, OSGIN1, OTUB1, OXCT2, PA2G4, PAF1, PAK4, PALLD, PALM2AKAP2, PAMR1, PAOX, PARD6A, PARVA, PBX2, PCDH9, PCSK5, PCYT1B, PDCD1, PDE4A, PDE8B, PDGFB, PDGFRL, PDLIM4, PDZD2, PENK, PER1, PFKFB3, PFKL, PGGHG, PHACTR2, PHF1, PHGDH, PHLDB1, PICK1, PIDD1, PIEZO1, PITX3, PLAAT2, PLAAT3, PLAAT4, PLAU, PLAUR, PLCD1, PLCE1, PLCH2, PLD2, PLEC, PLEK, PLLP, PLOD3, PLP1, PLPPR2, PLSCR3, PMEPA1, PMP2, PNMA3, PNPLA2, POLG, POMT2, PON2, POU2F2, POU6F1, PPAN, PPFIBP1, PPP2R2B, PPP2R5B, PPP6R1, PPT2, PRB1, PRELP, PRRC2A, PRX, PSD, PTAFR, PTCRA, PTGDS, PTGER1, PTGES, PTGES2, PTGS2, PTMS, PTN, PTPA, PTPRZ1, PTX3, PVR, PXDC1, RAB20, RAB31, RAB3IL1, RAB5C, RALYL, RANBP3, RARA, RARRES2, RBM17, RBM41, RCAN2, RDH16, RECQL4, REM1, REST, RFX2, RGL1, RGS11, RGS16, RHAG, RHBDF1, RHOG, RIN1, RIPK4, RNF121, RNF167, RNF19A, RNPEPL1, ROM1, RORA, RPS6KB2, RRBP1, RTL8C, RUNX1, S100A10, S100A11, S100A4, S100A6, S100A8, S100B, S1PR4, SAMHD1, SASH1, SCAMP2, SCARA3, SCNN1A, SDC4, SDK2, SELPLG, SEMA3B, SEMA3F, SEMA6A, SEMA6C, SERPINA1, SERPINA3, SERPINF1, SERPING1, SETD1A, SFRP4, SFTPC, SFXN3, SH2B1, SH3PXD2A, SHARPIN, SIGLEC7, SIRT2, SIRT5, SLC12A9, SLC15A3, SLC1A5, SLC25A10, SLC25A22, SLC2A3, SLC35C1, SLC36A1, SLC38A12, SLC39A8, SLC4A7, SLC50A1, SLC6A8, SLC7A8, SLCO2B1, SMAD6, SMO, SMOX, SNAPC2, SNCA, SNPH, SOCS3, SOD3, SOWAHC, SOX10, SPAG8, SPATA2L, SPDEF, SPHK2, SPOCK2, SPON2, SPTB, SPTBN1, SPTBN4, SQSTM1, SRC, SRCAP, SRF, SRGN, SRPX, SRPX2, SRRM2, SSNA1, SSPN, SST, ST3GAL4, ST6GALNAC2, STAR, STARD13, STARD3, STAT6, STBD1, STC1, STC2, STK11, STRADA, SYDE1, SYNGR1, SYNGR2, SYNJ2, SYP, SYT5, TAC1, TACC1, TAF13, TAF15, TASL, TBKBP1, TBXA2R, TCAP, TCF15, TENT5A, TERT, TFAM, TFAP2A, TFDP2, TFE3, TFPI, TGFBI, TGFBR3, TGIF2, THAP3, THBS1, THBS3, THBS4, THY1, TIMP3, TK2, TM7SF2, TMC6, TMED9, TMEM109, TMEM121, TMEM140, TMEM214, TMEM59L, TMEM63A, TMEM92, TNFRSF10B, TNFRSF12A, TNFRSF13B, TNFRSF14, TNFRSF1A, TNFRSF1B, TNK2, TNPO2, TNS1, TNS4, TNXB, TOMM40, TP53I11, TPBG, TPCN1, TPD52L1, TPM4, TPMT, TPP1, TPPP, TPSAB1, TRADD, TRAPPC9, TRIM17, TRIM3, TRMT2A, TRMT61A, TRMU, TRPC4AP, TRPV6, TSC22D4, TSPAN4, TSPAN5, TSPAN8, TSPYL2, TSR2, TTC38, TTLL3, TUBA4A, TUBB6, TULP3, TUT1, TWF2, TXNRD2, TYROBP, UBA7, UBTF, UCN, UGCG, UNC119, UNC13A, UNC45A, USF2, USP32, USP5, VAMP5, VCX2, VDR, VGF, VPS11, VSIG4, VSTM4, VWA5A, WARS1, WDR62, WIPI1, WLS, WNT10B, WNT11, WRAP73, XAF1, YBX3, ZC3H7B, ZCCHC24, ZDHHC14, ZFHX2, ZFP36, ZFPL1, ZFTRAF1, ZNF205, ZNF219, ZNF331, ZNF384, ZNF536, ZNF787, ZNHIT2, ZSWIM8, ZYX

Column: 1476-4598-12-70-S2.xlsx-DePreter_34_Up-Gene_ID
Genes (916): A2M, ABCA5, ABCA8, ABLIM3, ACACB, ACAP1, ACKR1, ACSBG1, ACSM5, ADAM23, ADAMTS1, ADARB1, ADCY3, ADGRB1, ADGRD2, ADH1B, ADIRF, AEBP1, AEN, AGAP2, AGPAT2, AHI1, AHNAK, AHNAK2, AHR, AKAP13, AKR1C1, ALCAM, ALLC, AMN, AMPD3, ANG, ANGPTL7, ANK3, ANKRD2, ANXA1, ANXA2, ANXA5, AOC3, AP1G2, APOBEC3G, APOC4, APOD, APOL2, APOL3, APP, AQP1, AQP6, ARAP1, ARAP2, ARG1, ARHGAP1, ARHGAP15, ARHGEF10, ARHGEF15, ARID5A, ARID5B, ARVCF, ASGR2, ASPA, ASTN2, ATF3, ATG2A, ATOSB, ATP10B, ATP13A2, ATP1A2, ATP1B1, ATP2B4, ATP5IF1, ATP6V1E1, ATP6V1F, ATP9A, AVPI1, AXL, B4GALT1, B4GALT4, B9D1, BBC3, BBS4, BCAS1, BCL6, BEST1, BICD1, BIN3, BIRC7, BLVRB, BORCS6, BPNT2, BRINP3, BRWD1, BSCL2, BST2, BTBD8, BTN3A1, C11orf24, C1R, C1S, C1orf216, C2, C3, C3AR1, C3orf18, CABP1, CACNA1I, CADM3, CALCA, CALCB, CALD1, CALY, CAMTA1, CAPN3, CASP9, CAVIN1, CAVIN3, CBX6, CBX7, CC2D1A, CCDC28A, CCDC71, CCDC9, CCDC92, CCL2, CCN1, CCN2, CCND2, CCPG1, CD151, CD2BP2, CD44, CD59, CD63, CD70, CD74, CD79A, CD79B, CD83, CD9, CDC42, CDC42BPA, CDH15, CDH19, CDH4, CDKN1A, CDKN2A, CEBPB, CEBPD, CELF3, CEP104, CERT1, CFAP410, CFD, CFH, CFHR4, CFI, CFLAR, CGA, CH25H, CHD5, CHPF, CHPF2, CHRNA2, CHRNB2, CIDEB, CLCN6, CLCN7, CLDN14, CLDN5, CLEC3B, CLPTM1, CLSTN1, CLTB, CLU, CNN1, CNPY4, CNTNAP2, COBL, COL11A2, COL14A1, COL16A1, COL5A3, COL7A1, COL9A3, COPZ2, COX7A1, CPEB1, CRAT, CREB3L2, CREM, CRH, CRISPLD2, CROT, CRYAB, CSF1, CSNK1D, CSPG4, CSRP1, CTDSP1, CTNND2, CTSF, CTSK, CTSO, CYB561, CYP27A1, CYP46A1, CYP4F12, DAB2, DAPK3, DCAF6, DCN, DCTN2, DDIT3, DEDD, DENND2B, DENND3, DHRS12, DHRS3, DKK3, DLC1, DMPK, DNAJC4, DNAJC8, DNM1, DOCK3, DOHH, DOK2, DOK5, DPEP3, DST, DUS2, DUSP3, DUSP5, DYNC1I1, DYNC1LI2, DYNC2I1, DYNLT3, ECHDC2, EDNRB, EFCAB14, EGFL7, EGFR, EHD3, EML2, EML3, EMP1, EMP2, EMP3, ENDOD1, ENO2, EPAS1, EPB41L1, EPB41L3, EPHA5, EPHB4, EPHX1, EPN1, EPS8, ERBB3, ERC1, ERC2, ERN2, ESRP2, ETV4, EVX1, EXOSC10, EZH1, F11, FADS3, FAIM2, FAM114A1, FAM3A, FAS, FASTK, FAXDC2, FBLN2, FBN1, FBXO2, FBXW12, FCGRT, FCN3, FGFR2, FGL2, FILIP1L, FKBP2, FKBP8, FLII, FLNA, FLRT2, FMNL1, FMO2, FMOD, FOLR2, FOSL2, FOXJ1, FOXJ2, FOXO1, FOXO4, FOXP3, FRMD4A, FRZB, FST, FSTL3, FURIN, FUT5, FUT7, FXYD1, FXYD2, FZR1, GAA, GABARAPL1, GABBR1, GADD45A, GADD45B, GALNT11, GAS7, GBP1, GBP2, GDF15, GFRA3, GIT1, GK, GLI3, GLP1R, GLS, GNAI2, GNAO1, GNB3, GNG12, GNG3, GOLGA2, GOLGA8A, GOLGB1, GOLIM4, GP1BB, GPC3, GPM6B, GPR107, GPR162, GPR17, GPR27, GPX3, GRB14, GRIK2, GRIK5, GRIN1, GRP, GRWD1, GSK3A, GSN, GSTK1, GTF2H3, H6PD, HABP4, HAMP, HAUS2, HAUS5, HCFC1R1, HDAC7, HEPH, HES1, HIPK2, HIVEP2, HLA-DMA, HLA-DPA1, HLA-DRA, HLA-DRB1, HMGCL, HMX1, HNRNPUL2, HOXB3, HOXC4, HOXC8, HPCAL4, HPGD, HR, HS1BP3, HSD17B14, HSPB8, HSPG2, HTATIP2, IBSP, ICOSLG, IDI1, IDS, IFFO1, IFI27, IFITM2, IFITM3, IGF1, IGFBP4, IGFBP5, IGFBP6, IGSF1, IKBKG, IL13RA1, IL1R1, IL1RN, IL7, INF2, INHBA, INPP1, INSIG1, INTS3, IPPK, IQCC, ISG15, ITGA6, ITGA7, ITGA8, ITGB4, ITGB8, ITIH5, ITPR3, ITSN1, KANK2, KANK3, KCNA6, KCNF1, KCNQ1, KCTD12, KDM2A, KIAA0513, KIF13B, KIF1A, KIF1C, KIFC3, KLF2, KLF5, KLF6, KLF9, KLHL3, KLK1, KPLCE, KRT8, KYNU, L1CAM, LAMA2, LAMB2, LDB3, LEPROT, LGALS3, LGI1, LHB, LILRB3, LIMS2, LIN7B, LMNA, LMTK1, LPAR1, LPCAT4, LPIN2, LPL, LRCH4, LRIG1, LRPAP1, LRRFIP2, LRRTM4, LTB4R, LTB4R2, LTBP4, LUM, LUZP1, LYST, MADD, MAFF, MAGEA10, MAL, MAMLD1, MAN2A2, MAP1A, MAP1B, MAP2K3, MAP4, MAP6D1, MAPK8IP1, MAPKAPK2, MAPKBP1, MAPRE2, MAPRE3, MAT1A, MATK, MATN2, MBP, MCL1, MDFI, ME1, MEF2D, METRN, MEX3D, MFGE8, MFN2, MFSD11, MIA, MICALL2, MIER2, MLXIPL, MMP19, MMP25, MOCS1, MORN1, MOSPD3, MPZ, MT1E, MT1H, MT1HL1, MT1X, MT2A, MTOR, MUC1, MUC8, MVP, MXRA7, MXRA8, MYBPC3, MYC, MYL10, MYL9, MYO1C, MYO6, MYO9A, MYOF, MYOT, MYRF, N4BP1, NABP2, NAV3, NBL1, NBN, NDRG1, NDRG2, NECTIN2, NEFH, NFATC4, NFE2L1, NFIC, NFKBIA, NIBAN1, NISCH, NLGN3, NNMT, NOD1, NOL6, NPEPL1, NPR2, NPY, NQO1, NR0B1, NR2F2, NR4A1, NR4A2, NR4A3, NRCAM, NRG1, NRIP2, NRN1, NRXN1, NRXN3, NSF, NT5C, NTRK1, NTRK3, NUCB1, NUDC, OCEL1, OGFR, OLFM1, OLFML2A, OLFML3, OPTN, OSBPL1A, OXCT2, PAK4, PALLD, PAMR1, PAOX, PAQR6, PCDH9, PCSK1, PCSK2, PCSK5, PDCD1, PDE4C, PDIA2, PDLIM2, PDLIM4, PDZD2, PEA15, PENK, PER1, PER3, PFKL, PGGHG, PHF1, PHLDA1, PHLDB1, PICK1, PIGZ, PIK3IP1, PIK3R1, PIP4K2C, PITPNA, PKN2, PLAAT3, PLAAT4, PLAT, PLAU, PLD3, PLEC, PLEKHA6, PLLP, PLOD3, PLP1, PLPP1, PLPPR2, PMP2, PMP22, PNPLA2, POMT1, POMT2, PPARD, PPFIBP1, PPL, PPP1R17, PPP2CB, PPP2R5B, PPP6R1, PRB1, PRDM2, PRELP, PRSS23, PRX, PTAFR, PTCRA, PTGDS, PTGER1, PTGER3, PTGES, PTGFR, PTMS, PTN, PTPA, PTPRH, PTPRM, PTPRZ1, PXDC1, R3HDM4, RAB15, RAB20, RAB31, RAB3B, RAB3IL1, RAB4B, RAB5C, RAB6B, RADX, RALYL, RANBP3, RAP1GAP, RAPGEF2, RAPGEF5, RARA, RARRES2, RBM17, RBPMS, RCAN1, RCAN2, RDH16, REM1, REST, RFX2, RGCC, RGL1, RGS11, RGS16, RGS2, RGS5, RHAG, RHBDF1, RHOC, RHOQ, RIN1, RIPK4, RIT2, RLF, RND2, RNF121, RNF167, RNF19A, ROBO3, ROM1, RORA, RPH3AL, RPS6KB2, RRAGC, RSRP1, RTL8C, RUBCN, RUNX1, S100A10, S100A11, S100A13, S100A4, S100A6, S100B, SAMD4A, SAMHD1, SASH1, SCAMP2, SCARA3, SCG2, SCN2A, SCN9A, SCNN1A, SCPEP1, SDC4, SELENOW, SELPLG, SEMA3B, SEMA3G, SEMA6A, SEMA6C, SERINC3, SERPINA1, SERPINA3, SERPINB6, SERPINE1, SERPING1, SERTAD2, SFRP4, SFTPC, SFXN3, SGK1, SH2B1, SH3BGRL3, SH3PXD2A, SIGLEC7, SIRT2, SKAP2, SLC15A3, SLC18A2, SLC25A10, SLC2A3, SLC30A1, SLC35C1, SLC35D2, SLC35E1, SLC38A12, SLC39A8, SLC4A1, SLC50A1, SLC7A8, SLCO3A1, SMO, SMOX, SNCA, SNPH, SNTB2, SNX10, SOD3, SORBS2, SOX10, SOX15, SPAG8, SPDEF, SPEG, SPOCK2, SPTAN1, SPTB, SPTBN1, SPTBN4, SQSTM1, SRC, SREK1IP1, SRPX, SRPX2, SRRM1, SRRM2, SSPN, SST, ST3GAL4, ST6GALNAC2, STARD13, STARD3, STAT1, STAT3, STAT6, STBD1, STK11, STOM, STRADA, SULT4A1, SURF2, SV2A, SV2B, SYBU, SYDE1, SYN2, SYNGR1, SYNGR2, SYNM, SYP, SYT5, TACC1, TAF13, TASL, TBKBP1, TBXA2R, TCAP, TCF7L2, TCIM, TENT5A, TEX2, TFAP2A, TFE3, TFPI, TGFBR3, TGOLN2, THAP3, THBD, THBS1, TIMP2, TIMP3, TK2, TLE5, TLN2, TM7SF2, TMBIM1, TMC6, TMEM11, TMEM140, TMEM214, TMEM59L, TMEM63A, TMEM80, TMEM92, TMEM9B, TMUB2, TNFAIP3, TNFRSF12A, TNFRSF14, TNFRSF1A, TNFRSF1B, TNK2, TNPO2, TNRC6B, TNS1, TNXB, TOM1, TP53I11, TPD52L1, TPMT, TPP1, TPPP3, TPSAB1, TRAPPC14, TRH, TRIM17, TRIM3, TRNAU1AP, TRPV6, TSC22D4, TSPAN4, TSPYL2, TSR2, TTC1, TTC38, TTC39A, TTLL3, TUBA4A, TUBG2, TXNIP, TXNRD2, TYROBP, UBR4, UCN, UGCG, UNC119, UNC45A, USF2, USP32, USP36, USP5, UTS2, VAMP1, VAMP2, VAMP3, VAMP5, VAT1, VCL, VCX2, VPS13D, VSTM4, VWA5A, WARS1, WIPI1, WLS, WNT11, WRAP73, XAF1, YBX3, ZBTB16, ZC2HC1A, ZC3H7B, ZCCHC24, ZDHHC14, ZER1, ZFP36, ZFP36L2, ZMIZ2, ZNF205, ZNF331, ZNF365, ZNF444, ZNF592, ZSWIM8, ZYX

Column: 1476-4598-12-70-S2.xlsx-DePreter_12_Down-Gene_ID
Genes (891): A4GALT, ABCA1, ABCA8, ABCG5, ABO, ACAD10, ACADVL, ACAP1, ACHE, ACKR3, ACOT9, ACSM5, ACTR1B, ACVR2A, ACYP2, ADAMTS1, ADAP1, ADCK2, ADCY3, ADGRB1, ADGRD2, ADH1A, ADISSP, ADORA1, ADRA2A, ADRA2C, AFG3L2, AGAP2, AGPAT2, AGRN, AIF1, AK5, AKAP7, AKAP8L, AKR1C1, AKR1C2, AKT3, ALB, ALDH2, ALDH5A1, ALDOB, ALS2CL, AMN, AMPD3, AMPH, ANGEL1, ANGPTL4, ANKRA2, ANKRD2, ANXA2, ANXA6, AOAH, AOC3, AP3B1, APOA1, APOA4, APOBEC3G, APOC1, APOC4, APOE, APOL1, APOL2, APOM, APP, AQP6, ARHGAP4, ARHGEF1, ARHGEF15, ARHGEF9, ARID5A, ARL4C, ARMC6, ARMC9, ASAH1, ASCC1, ASIC4, ATF3, ATF5, ATOSB, ATP1A2, ATP1B1, ATP1B3, ATP2B4, ATP5F1A, ATP5MF, ATP6V1E1, ATP6V1G2, ATXN2L, B3GAT1, B3GAT3, B4GALT4, B4GALT7, B9D1, BAALC, BBC3, BCAS1, BCL2, BEST1, BEX1, BEX3, BICD1, BIRC2, BIRC7, BLOC1S1, BLVRB, BMP1, BMP7, BORCS6, BRF1, BTBD8, BTD, BTG3, C1GALT1C1, C1QTNF3, C2CD2L, CABP1, CACNA1A, CACYBP, CADM3, CADM4, CADPS2, CALB2, CAMK2B, CAPG, CAPN3, CARD10, CAV2, CAVIN3, CBR1, CCDC106, CCDC71, CCDC9, CCDC90B, CD14, CD151, CD5L, CD63, CD70, CD79A, CD83, CDC37, CDH10, CDH18, CDK10, CDK14, CDKN2B, CEBPE, CEND1, CENPO, CFHR2, CFHR4, CFL1, CFLAR, CHKB, CHL1, CHORDC1, CHPF, CHPF2, CHRNA2, CHRNB2, CHST8, CLCN7, CLDN14, CLDN5, CLPTM1, CLTCL1, CNPY4, CNTNAP1, COCH, COL7A1, COL9A3, COMMD3, COX6A1, CPEB1, CPNE7, CPS1, CPVL, CREM, CRTC1, CSF3, CSPG5, CSRNP3, CSTA, CTSD, CXCL5, CXCL8, CYB5R1, CYB5R2, CYP11B2, CYP27A1, CYP2D6, CYP3A5, CYP3A7, CYP46A1, CYP4F12, CYRIA, DCAF16, DCAF8, DCTN2, DDAH1, DDX17, DDX25, DDX3Y, DDX54, DEAF1, DEFB1, DEGS1, DGLUCY, DHRS7B, DHX32, DHX34, DIRAS3, DKK1, DKK3, DLAT, DLG4, DMPK, DNAH3, DNAJB2, DNAJC1, DNAJC4, DNASE2, DOHH, DOK1, DOK2, DOK5, DPYSL3, DRAP1, DRD2, DUSP1, DUSP2, DUSP22, DYRK1B, ECE1, ECEL1, EFNA3, EFNB1, EGFL7, EGR3, EIF1AY, EIF4A2, ELAVL3, ELK1, ELP3, EMID1, EML2, EMP3, EPHB4, EPM2A, EPN1, EPOR, EPS8L1, ERC2, ERN2, ESRP2, ESRRA, ETV4, EVX1, F5, FAH, FAIM2, FAM13A, FAM3A, FASTK, FAXDC2, FBN2, FBRS, FBXL2, FCER1G, FCGRT, FEZ1, FGA, FGB, FGF13, FGF18, FGG, FGGY, FGL2, FKBP8, FLNA, FLOT1, FLRT3, FNDC4, FOLR1, FOLR2, FOS, FOSB, FOSL2, FOXC1, FOXJ1, FOXO4, FOXP3, FPGS, FST, FSTL3, FTL, FUCA1, FURIN, FUT5, FUT7, FUT9, FUZ, FXYD2, FXYD6, GABARAP, GABARAPL1, GABRB1, GABRP, GADD45B, GALNT11, GAS7, GCNT3, GFRA2, GIPC1, GIT1, GJD2, GK, GLI3, GLP1R, GNA12, GOLGA2, GP1BB, GPM6B, GPNMB, GPR162, GPR183, GPR27, GPX4, GRAMD1B, GRIK5, GRIN1, GRIP2, GRP, GSS, GSTA1, GSTA3, GSTA4, GSTM1, GSTM2, GSTP1, GTPBP6, GUCY1B1, GUK1, H6PD, HABP4, HAMP, HDAC7, HEG1, HEMK1, HES1, HEXIM1, HGH1, HLA-DMB, HLA-DPB1, HLA-DRA, HMBOX1, HMGCS1, HMOX1, HMX1, HNF1A, HNF1B, HNRNPL, HNRNPUL2, HOXB3, HOXC8, HOXD9, HPCAL1, HPCAL4, HPF1, HR, HRH3, HRK, HS1BP3, HSD17B14, HSDL2, HSF4, HSPA6, HSPA8, HSPB8, HTR3A, IBSP, ICOSLG, IDH3G, IDI1, IER3, IFI30, IFNAR2, IGF1, IGFALS, IGFBP3, IGFBP5, IGSF1, IGSF9B, IL1RN, INF2, ING4, INHA, INHBB, INPP1, IPPK, IQCC, IRF8, ITGA2B, ITGA5, ITGA8, ITGAE, ITGB4, ITGB5, ITGB7, ITM2C, JUN, JUNB, KANK3, KAT2A, KCNF1, KCNK1, KCTD17, KDM5D, KIF1C, KIF5C, KIFC3, KLF6, KLF9, KLK1, KRI1, KRT8, KXD1, KYNU, LAMA4, LAMC3, LDB1, LDB3, LEFTY2, LGALS3, LGALS8, LGI1, LGMN, LILRA4, LILRB3, LIME1, LIMS2, LIPE, LMNA, LMO3, LMTK1, LPCAT4, LPIN2, LPL, LRCH4, LRPAP1, LRRTM2, LSP1, LST1, LTA, LTB4R, LTB4R2, LTBP4, LUC7L, LY6H, LYVE1, MAGED2, MAGEH1, MAGEL2, MAN2B2, MAP2, MAP2K3, MAPK11, MAPK8IP1, MAPKAPK2, MAPRE3, MARK1, MATK, MC4R, MDFI, ME1, ME3, MEF2B, MEF2D, MEX3D, MFAP3L, MGAT4B, MGLL, MGST2, MGST3, MIA, MIA2, MINDY3, MINK1, MLLT11, MLXIPL, MMP14, MMP16, MMP19, MMP25, MORN1, MPPE1, MPZ, MPZL1, MRC2, MRFAP1L1, MRPL23, MSI1, MSX1, MT1HL1, MTARC2, MTHFS, MTUS1, MUC5AC, MUC8, MVD, MVP, MXRA7, MYBPC3, MYCN, MYL10, MYO15B, MYRF, MYRIP, NADSYN1, NAGLU, NAP1L2, NAT9, NAV3, NCALD, NCAM1, NCAN, NCAPH2, NDEL1, NDN, NDRG2, NDST1, NDUFC2, NDUFS2, NDUFS4, NECAP1, NECTIN2, NEIL1, NFATC4, NINJ1, NLRP1, NLRP3, NNAT, NPEPL1, NPR1, NPR3, NPTX1, NPY, NQO1, NR4A1, NR4A2, NR4A3, NREP, NRIP2, NRXN1, NRXN3, NSG1, NSG2, NTRK1, NUTF2, OAT, OAZ1, OMG, ONECUT2, OPHN1, OSBPL1A, OSGIN1, PAK4, PAM, PAOX, PBX2, PCDH1, PCK1, PCP4, PCSK1, PCSK1N, PCYT1B, PDAP1, PDCD1, PDE4A, PDE4B, PDE4D, PDE4DIP, PDE8B, PDGFB, PDXK, PEA15, PECAM1, PFKFB3, PHACTR2, PHLDB1, PINK1, PIPOX, PJA2, PKIA, PLA2G7, PLAAT2, PLAAT3, PLAGL1, PLCD1, PLCE1, PLCH2, PLCXD1, PLD2, PLOD2, PLP1, PLPPR2, PLPPR4, PLSCR3, PLXNC1, PMAIP1, PMP2, PNMA3, PNO1, PNPLA2, POLG, POMGNT1, POMT2, POU2F2, POU3F2, PPFIBP1, PPIP5K1, PPP1R1A, PPP1R3C, PPP2R1B, PPP2R2B, PPP2R5B, PPP6R1, PQBP1, PRB1, PRB3, PRCP, PRKACB, PRND, PRNP, PRX, PSMD10, PSMD4, PTAFR, PTCRA, PTGFR, PTN, PTPRD, PTS, PVR, PXDC1, QPCT, QSOX1, QTRT1, RAB20, RAB32, RAB3A, RAB3IL1, RABEP1, RABIF, RALYL, RARA, RARRES2, RBFOX1, RBM17, RBM41, RBM47, RBP1, RCAN2, REEP1, REEP2, REM1, REST, RETREG1, RFX2, RGS1, RGS11, RGS3, RHAG, RHBDF1, RHOB, RIN1, RNF19A, RNH1, RNPEPL1, ROBO3, RPH3A, RPL27A, RPL38, RPRM, RPS11, RRP1, RTN1, RTN4, RUNX1, S100A11, S100A13, S100A8, S1PR4, SAMD4A, SARAF, SAT1, SC5D, SCCPDH, SCD5, SCG2, SCG5, SCHIP1, SCN2A, SCN3A, SCN5A, SCNN1A, SDC2, SELPLG, SEMA3C, SEMA3F, SEMA6A, SEMA6C, SERPINA1, SERPINA10, SERPINI1, SFTPC, SGK1, SH2B1, SH3BP5, SH3GL1, SH3GL3, SH3PXD2A, SHPK, SHROOM2, SIRT2, SIRT5, SIX5, SLC16A7, SLC1A2, SLC1A5, SLC22A14, SLC22A4, SLC25A11, SLC25A16, SLC25A22, SLC2A3, SLC2A6, SLC35C1, SLC50A1, SLC6A15, SLC7A7, SMAD6, SMG5, SMOX, SMPDL3A, SNAPC2, SNCA, SNTA1, SNX10, SNX15, SOCS3, SOD1, SOD3, SOWAHC, SPAG7, SPAG8, SPATA2L, SPDEF, SPEG, SPHK2, SPN, SPTLC2, SQSTM1, SRC, SRCAP, SRF, SRPX2, SRSF8, SSPN, SSR4, ST3GAL4, ST6GALNAC5, STARD3, STBD1, STC1, STC2, STK11, STMN4, STX10, STX18, SV2A, SV2B, SV2C, SYNGR2, SYNJ2, SYP, SYT13, TAF13, TAF6L, TAGLN3, TARBP1, TASL, TBC1D2, TBC1D22A, TBC1D8, TBCA, TBKBP1, TBX3, TBXA2R, TCF15, TCIM, TEK, TERT, TET3, TFAP2A, TGFBI, TGIF2, THAP3, THBS4, THRA, TIMM8B, TIPARP, TMBIM1, TMEM121, TMEM165, TMEM214, TMEM255A, TMEM59L, TMEM63A, TMEM92, TNFRSF12A, TNFRSF13B, TNFRSF21, TNK2, TNPO2, TNS4, TNXB, TOMM40, TPPP, TRAF4, TRAPPC14, TRH, TRIM3, TRMT61A, TRMU, TRPV6, TSPAN13, TSR2, TTC13, TTC38, TTC39A, TTLL3, TUBA1A, TUBA4A, TUBA4B, TUBB2A, TUFT1, TUT1, TVP23B, TWF2, TYROBP, UCHL1, UNC13A, UPP1, USF2, USP15, UTS2, VCX2, VDAC3, VDR, VGF, VIP, VPS28, VWA5A, WASF3, WDR62, WIPI1, WLS, WNT10B, WNT11, WRAP73, WSB1, YES1, YWHAQ, ZBTB16, ZC2HC1A, ZFHX2, ZFP36, ZFPL1, ZMYM5, ZMYND11, ZNF205, ZNF219, ZNF236, ZNF331, ZNF365, ZNF423, ZNF428, ZNF76, ZSCAN26, ZYX

Column: 1476-4598-12-70-S2.xlsx-DePreter_13_Down-Gene_ID
Genes (942): AAK1, ABCA5, ABI1, ABLIM3, ACADVL, ACSL3, ACTB, ACTL6B, ACTR10, ACVR1B, ACVR2A, ACYP1, ACYP2, ADCK2, ADCY1, ADGRB2, ADGRB3, ADGRL3, ADH1A, ADIPOR1, ADORA1, ADRB2, AGT, AGTPBP1, AHI1, AHNAK, AHR, AK5, AKAP6, AKAP7, AKR1C1, AKTIP, ALCAM, ALDH3A2, ALDOC, AMIGO2, AMPH, ANK3, ANKRA2, ANKRD46, ANKS1A, ANXA2, ANXA5, ANXA7, APBA2, APLNR, APMAP, APOC1, APOLD1, APP, ARAP2, ARHGAP22, ARHGEF10L, ARHGEF3, ARID1A, ARL4C, ARL6IP5, ARL8B, ARMC8, ARPP19, ARSF, ASTN1, ASTN2, ATF3, ATG12, ATP13A2, ATP1B1, ATP2B4, ATP5F1A, ATP5IF1, ATP5MF, ATP6V0B, ATP6V0D1, ATP6V0E2, ATP6V1A, ATP6V1B2, ATP6V1E1, ATP6V1F, ATP6V1G1, ATP6V1G2, ATP6V1H, ATP7A, ATP8A1, ATP9A, ATXN1, AUH, AUTS2, BACE1, BASP1, BAZ2B, BBS4, BBS9, BCL10, BEND5, BEX3, BICD1, BIRC2, BLCAP, BLTP1, BMAL1, BMI1, BPGM, BRF2, BSCL2, BSDC1, BTBD3, BTBD8, C14orf132, C1D, C1orf216, C1orf50, C2CD5, C6orf62, CAB39, CACNA2D3, CACNB3, CADM1, CADM3, CADPS2, CALB1, CAMK2B, CAMK2G, CAMTA1, CAP2, CAPZA2, CAPZB, CASD1, CBX1, CBX7, CCDC92, CCNL2, CCSER2, CD164, CD200, CD302, CD44, CD59, CD63, CD9, CDC27, CDC42, CDC42EP4, CDC5L, CDH18, CDK13, CDK14, CDK17, CDS2, CELSR2, CEP104, CERT1, CFAP20, CFHR2, CFHR4, CHCHD7, CHD5, CHD9, CHGB, CHMP5, CHMP6, CHN2, CHST12, CIRBP, CLASP2, CLCN3, CLCN6, CLDN14, CLGN, CLIP1, CLK1, CLSTN1, CLTC, CLTCL1, CMPK1, CNR1, CNTN1, CNTNAP2, COBLL1, COL7A1, COMMD3, COQ10B, COX7A1, CPE, CPEB1, CRADD, CRAT, CRCP, CREBL2, CREM, CROT, CSGALNACT1, CSPG5, CSRP1, CSTA, CTNNBIP1, CTNND2, CUL1, CUL3, CYB561, CYB5R1, CYB5R2, CYFIP2, CYP3A7, CYP46A1, CYTH1, CZIB, DAPK1, DBH, DCLK1, DCTN2, DCTN3, DDAH1, DDC, DDX5, DENND1B, DENND2A, DERA, DGCR2, DGKB, DIPK1A, DIRAS2, DIRAS3, DKK1, DKK3, DLC1, DLG1, DLG5, DMXL2, DNAH3, DNAJA1, DNAJB2, DNAJB4, DNAJB6, DNAJB9, DNAJC6, DNAJC8, DNM3, DOCK3, DOCK4, DPP6, DPYSL3, DRC9, DRD2, DST, DUSP1, DUSP22, DUSP26, DYNC1I1, DYNC1I2, DYNLT1, ECEL1, EEF1A1, EFCAB14, EFNB3, EFR3A, EID1, EIF4A2, EIF4G2, EIF4G3, ELAVL4, ELOVL4, EMC1, EMC7, ENOX1, ENOX2, ENTPD4, EPAS1, EPB41L1, EPB41L3, EPCAM, EPHA5, EPHX2, EPM2A, EPS15, EPS8, ERC2, ERMP1, EZH1, FAIM2, FAM131A, FAM131B, FAM174B, FAM184A, FAM222B, FAM3C, FAM53C, FAM8A1, FANCL, FARP2, FAXDC2, FBXL2, FBXL5, FBXO11, FBXO3, FBXO42, FBXO9, FECH, FEM1B, FGG, FIG4, FIS1, FKBP1B, FLOT1, FNBP1L, FOXJ2, FOXO3, FRY, FRZB, FST, FUCA1, GABARAP, GABARAPL1, GABARAPL2, GABBR1, GABRP, GADD45A, GALNT11, GALNT6, GAP43, GAS7, GCH1, GDPD5, GET1, GFRA3, GGNBP2, GIGYF2, GJD2, GLS, GNAI1, GNAO1, GNAQ, GNAZ, GNG12, GNG3, GNPTAB, GNS, GOLM1, GOLPH3, GPR22, GPRASP1, GPX3, GRAMD1B, GREM1, GRIA2, GSTA4, GTF2B, GTF2H1, GUCA1A, GUCY1B1, H6PD, HABP4, HBP1, HERC1, HES1, HIVEP2, HMGCL, HMGN2, HMGN3, HMX1, HNF1B, HOXC4, HPCAL4, HRK, HSPB8, HTATIP2, ICMT, IFFO1, IFRD1, IFT20, IGFBP5, IGSF1, IGSF3, IL13RA1, IL7, IMPA1, ING3, ING4, INPP1, INPP5F, INSIG2, INTS3, IQCE, ISCA1, ISCU, ITGA7, ITGA8, ITGB1, ITGB5, ITM2B, ITM2C, ITSN2, JAG1, JAKMIP2, JUN, KBTBD2, KCNB1, KCND2, KDM7A, KIAA0232, KIAA0513, KIAA0930, KIF1B, KIF3A, KIF3C, KIF5C, KIFAP3, KLF11, KLF9, KLHDC10, KLHL2, KLHL9, KMT5B, KRT10, KRT17, L1CAM, LAMA4, LASP1, LEMD3, LEPROT, LHFPL6, LIMK2, LIN7B, LIN7C, LMBRD1, LONP2, LPAR1, LPL, LPP, LRPAP1, LRRC17, LRRC40, LRRC47, LRRFIP2, LRRN3, LRRTM2, LRRTM4, LUZP1, LYPLA2, LYST, MACF1, MACO1, MAGED2, MAGI2, MAN2B2, MAOA, MAP1A, MAP1LC3B, MAP2K4, MAP3K3, MAP3K5, MAP4K3, MAP7, MAP7D1, MAPK6, MAPK8IP1, MAPRE2, MARCKSL1, MATCAP2, MATN2, MBD1, MBNL2, MCF2L, MDH1, ME1, MEAF6, MED13L, MED21, MED8, MEIS1, MEIS2, MFN2, MFSD1, MFSD11, MINDY3, MKRN1, MLLT11, MMD, MOAP1, MON2, MORF4L1, MPZL1, MRFAP1L1, MRPL34, MRPS33, MRS2, MTCH1, MTCL1, MTMR3, MTSS1, MXRA7, MYO15B, MYO16, MYT1, N4BP2L1, NAGK, NAP1L3, NAV3, NBPF10, NCALD, NCAM1, NCK1, NCKAP1, NCOA6, NDEL1, NDRG4, NDST2, NDUFA5, NEBL, NECAP1, NEK1, NEK7, NEMF, NFE2L1, NFE2L2, NGRN, NIPSNAP2, NISCH, NKAIN1, NLRP1, NLRP3, NNAT, NOC2L, NOL4, NOTCH4, NPTN, NPY, NQO1, NR3C1, NR4A1, NRCAM, NRDC, NREP, NSF, NSG2, NSUN6, NTRK1, NTRK3, NUDCD3, OAT, OAZ2, OPHN1, OPTN, OSBPL3, OSBPL9, OSTM1, OTUD4, P4HTM, PACSIN2, PAFAH1B1, PAK3, PAM, PANK4, PARK7, PBX1, PCLO, PCP4, PCSK1, PCSK1N, PCSK2, PDE4DIP, PDGFD, PEA15, PEF1, PEG10, PER3, PEX11B, PGAP4, PHC2, PHLDB1, PHOX2B, PHTF2, PIGK, PIGV, PIGZ, PIK3CD, PIK3IP1, PIK3R1, PINK1, PIP4K2C, PIPOX, PITPNA, PJA2, PKIA, PKN2, PLAT, PLD3, PLPPR4, PLXNC1, PMM1, PMP22, PNISR, PNMA8A, POMT1, PPFIBP2, PPIP5K2, PPL, PPM1B, PPP1CB, PPP2R5B, PPP3CB, PPP4R3B, PRB3, PRDM2, PRKACB, PRKAR1A, PRKAR2B, PRKCB, PRKCZ, PRKRIP1, PRPH, PRPSAP2, PRR5, PSMC2, PSMD10, PSMD11, PTBP2, PTGER1, PTGFR, PTN, PTP4A2, PTPN18, PTPRD, PTPRF, PTPRH, PTPRK, PTPRM, PTPRN2, PTS, PUDP, PUM1, PYROXD1, QPCT, R3HDM2, R3HDM4, RAB15, RAB1A, RAB3B, RAB3GAP1, RAB3GAP2, RAB6B, RABGAP1L, RABGEF1, RABGGTB, RAC1, RADX, RALGPS1, RAMP3, RAP1GAP, RAP1GAP2, RAPGEF5, RAPGEF6, RB1CC1, RBFOX1, RBFOX2, RBM5, RBMS1, RBX1, RCAN1, RCAN2, REEP1, REEP5, RERE, RETREG1, RETREG2, RFK, RFTN1, RGS1, RGS17, RGS3, RGS5, RGS7, RHBDF1, RHOB, RHOC, RHOQ, RHOT1, RIMBP2, RIMS3, RIOK3, RLF, RND2, RND3, RNF103, RNF11, RNF38, RPL38, RPS28, RRAGA, RRAGC, RSBN1, RSRP1, RTN1, RTN4, RUFY3, RUNDC3A, RUNDC3B, RUNX1T1, S100A13, S100PBP, SAMD4A, SARAF, SCD5, SCG2, SCG5, SCHIP1, SCN2A, SCN3A, SCN3B, SCN9A, SCPEP1, SCRG1, SCRN1, SDC2, SEC24A, SELENOP, SEMA3G, SERINC1, SERINC3, SERPINA1, SERPINB6, SERPINE2, SERPINI1, SESN1, SETD1B, SGK1, SGPL1, SH3GL3, SHC2, SHOC2, SHTN1, SKP1, SLC18A1, SLC18A2, SLC1A4, SLC22A14, SLC22A4, SLC25A12, SLC25A16, SLC25A4, SLC30A1, SLC35A1, SLC35A5, SLC38A2, SLC6A2, SLC9A6, SLCO3A1, SMAD2, SMARCA1, SMPDL3A, SNAP25, SNAP91, SNCA, SNRK, SNX10, SNX15, SNX3, SNX4, SOBP, SORBS2, SOS2, SOX15, SPAG9, SPEG, SPOCK1, SPOCK2, SPRING1, SPTBN1, SPTBN4, SREK1IP1, SRI, SRP14, SRPK2, SRR, SRSF11, SRSF4, SSX2IP, ST6GALNAC5, ST7, STAC, STAT3, STEAP3, STMN1, STMN2, STMN4, STS, STX12, STX1A, STXBP1, SULT4A1, SUN1, SV2A, SV2B, SV2C, SYBU, SYF2, SYN2, SYN3, SYNE1, SYNE3, SYNGR3, SYNM, SYT1, SYT13, SYT17, SZRD1, TACC1, TAGLN3, TANK, TARBP1, TAX1BP1, TBC1D9, TBCA, TBCB, TBK1, TCAF1, TCF4, TCIM, TCTA, TDRD12, TDRD7, TEK, TERF2IP, TF, TFAP2B, TG, TH, THRA, THSD7A, TIA1, TIMM22, TIMP3, TLE4, TLN2, TM2D1, TM2D3, TMBIM4, TMCC1, TMEM14A, TMEM165, TMEM255A, TMEM45A, TMEM47, TMEM50A, TMEM59, TMEM62, TMEM80, TMEM9B, TMX4, TNC, TNFAIP1, TNFAIP3, TNKS2, TPPP3, TRAPPC14, TRAPPC3, TRAPPC8, TRIM2, TRIM8, TRMT5, TRNAU1AP, TRPV2, TSC1, TSC22D1, TSG101, TSPAN13, TSPYL1, TSPYL4, TTC13, TTC39A, TTLL1, TUBA1A, TUBA1B, TUBA1C, TUBB2A, TUBB2B, TUBB3, TUBG2, TUBGCP4, TUFT1, TULP4, TUSC3, TUT4, UBE2B, UBE2D4, UBE2E3, UBE4B, UBR5, UCHL1, UFM1, ULK2, UPP1, URGCP, USP15, USP24, USP33, USP48, VAMP1, VAMP2, VAMP3, VAT1, VCL, VOPP1, VPS13C, VPS13D, VPS45, VPS4B, VWA5A, WBP1L, WDR47, WIPI2, WSB1, WSB2, WSCD1, WTAP, XK, XPO7, YIPF1, YPEL5, YWHAH, YWHAQ, ZBTB16, ZBTB20, ZBTB38, ZC2HC1A, ZDHHC17, ZEB1, ZER1, ZFAND6, ZFC3H1, ZFHX4, ZFPM2, ZFYVE16, ZHX2, ZMYM4, ZNF14, ZNF292, ZNF365, ZNF423, ZNF512B, ZNF672, ZNF804A, ZSCAN26
